Gene lists read by software from the paper's tables and supplementary files (Rummagene). Names were converted to human gene symbols, whatever the organism studied; row order is not kept.

Genes (6): ATG9A, DAGLB, LNPEP, PTPN9, SERINC1, SERINC3
Column: 41467_2022_28609_MOESM4_ESM.xlsx-Fig_1c-Unnamed_7

Genes (1071): AAAS, AAGAB, ABCD3, ABCF1, ABCG2, ABTB2, ACAA2, ACACA, ACADM, ACADVL, ACAT1, ACIN1, ACLY, ACO2, ACSL3, ACTB, ACTL6A, ACTL8, ACTN4, ACTR1A, ACTR2, ACTR3, ADAR, ADO, AFF1, AFF4, AFG3L2, AGL, AHCY, AHCYL1, AHNAK, AHR, AHSA1, AIFM1, AIMP1, AIMP2, AIP, AK2, AKAP8, AKAP8L, ALDH18A1, ALDH3A2, ALDOA, ALYREF, ANP32A, ANXA7, AP2B1, AP3B1, AP3D1, AP4B1, AP4E1, AP4M1, AP4S1, APEH, API5, APMAP, APOO, APRT, ARCN1, ARF4, ARF6, ARFGAP1, ARG1, ARGLU1, ARHGAP1, ARL1, ARL6IP1, ARL6IP4, ARL8B, ARMC6, ASNS, ASS1, ATAD3A, ATG3, ATG9A, ATL2, ATL3, ATP1A1, ATP1B3, ATP2A2, ATP2B1, ATP5F1A, ATP5F1B, ATP5F1C, ATP5IF1, ATP5MG, ATP5MK, ATP5PB, ATP5PD, ATP5PF, ATP5PO, ATP6V0A1, ATP6V0D1, ATP6V1A, ATXN10, ATXN2L, B2M, BAG2, BAIAP2L1, BANF1, BASP1, BCAP31, BCLAF1, BET1, BIRC2, BOLA2, BOP1, BRAF, BRAT1, BRIX1, BSG, BST2, BTBD2, BUB3, BYSL, BZW1, C1QBP, CACYBP, CAD, CALR, CALU, CAMK2G, CAND1, CANX, CAPG, CAPN2, CAPRIN1, CAPZA1, CAPZB, CARD14, CAV1, CAVIN1, CBS, CBX3, CBX5, CCAR1, CCDC124, CCDC47, CCDC86, CCDC88B, CCDC9, CCN1, CCNT1, CCT2, CCT3, CCT4, CCT5, CCT6A, CCT7, CCT8, CD44, CD55, CD59, CD63, CD9, CD99, CDC37, CDC42, CDK1, CDK2, CDK9, CERS2, CFL1, CHCHD3, CHD9, CIAO1, CIP2A, CISD1, CKAP4, CKAP5, CLASP1, CLPTM1L, CLTA, CLTC, CNN2, CNOT1, CNOT10, CNOT12, CNOT2, CNOT3, CNOT7, CNOT9, CNP, COIL, COPA, COPB1, COPB2, COPE, COPG1, COPS5, COPZ1, CORO1C, COX4I1, COX5A, COX5B, COX6C, COXFA4, CPS1, CPSF7, CPT1A, CS, CSE1L, CSNK2A2, CSNK2B, CTAG2, CTNND1, CTPS1, CTSZ, CUL1, CYB5B, CYB5R3, CYC1, CYSTM1, DAG1, DAGLB, DARS1, DBN1, DCAF7, DCAF8, DCTN1, DDB1, DDOST, DDX1, DDX17, DDX18, DDX20, DDX21, DDX39B, DDX5, DDX54, DDX6, DEK, DHCR24, DHCR7, DHX15, DHX9, DKC1, DLAT, DLD, DLST, DNAAF5, DNAJA1, DNAJA2, DNAJA3, DNAJB11, DNAJB6, DNAJC10, DNAJC13, DNM1L, DNM2, DNPEP, DOCK7, DPM1, DPM3, DSP, DYNC1H1, DYNC1I2, DYNC1LI2, DYNLL1, EBF2, EBNA1BP2, ECH1, ECHS1, ECPAS, EDC4, EEF1B2, EEF1D, EEF1E1, EEF1G, EEF2, EFTUD2, EGFR, EIF2B1, EIF2S1, EIF2S2, EIF3B, EIF3D, EIF3E, EIF3F, EIF3G, EIF3H, EIF3I, EIF3J, EIF3L, EIF4A1, EIF4A3, EIF4E, EIF4E2, EIF4G1, EIF4G2, EIF5B, EIF6, ELAVL1, ELOB, ELOC, ELP1, EMD, EMG1, ENO1, EPHX1, EPPK1, EPRS1, ERGIC1, ERH, ERLIN1, ERLIN2, ERP29, ERP44, ESYT1, ETF1, ETFA, ETFB, EWSR1, EZR, FAF1, FAM120A, FAM162A, FANCI, FASN, FASTKD4, FAU, FBL, FBLL1, FBXO21, FBXO22, FBXO3, FEN1, FERMT2, FH, FHL2, FHL3, FLNA, FLOT1, FN3KRP, FTSJ3, FUBP3, FUS, FXR1, G3BP1, G3BP2, G6PD, GAK, GALNT2, GANAB, GAPDH, GAPVD1, GART, GCLM, GCN1, GEMIN2, GEMIN4, GEMIN5, GFM1, GFPT1, GIGYF2, GLRX3, GMPS, GNAI3, GNAS, GNB1, GNB2, GNB4, GNG12, GOLGA4, GOT2, GPATCH8, GPD2, GPX8, GRSF1, GSDME, GTF2I, GTPBP4, H1-0, H1-10, H1-2, H1-5, H3C15, H4C1, HACD2, HADH, HADHA, HADHB, HAGH, HDAC10, HDAC6, HERC4, HGH1, HINT3, HLA-A, HLA-C, HLA-G, HLTF, HM13, HMGA1, HMGN1, HNRNPA0, HNRNPA2B1, HNRNPA3, HNRNPAB, HNRNPC, HNRNPD, HNRNPDL, HNRNPF, HNRNPH1, HNRNPH3, HNRNPK, HNRNPL, HNRNPM, HNRNPR, HNRNPU, HNRNPUL1, HOOK1, HPD, HPS3, HSD17B10, HSD17B4, HSDL2, HSP90AA1, HSP90AB1, HSP90B1, HSPA2, HSPA4L, HSPA5, HSPA8, HSPA9, HSPB1, HSPD1, HSPE1, HSPH1, HUS1, IARS1, IDH3A, IGF2BP1, IGF2BP3, IGF2R, IKBIP, ILF3, ILK, IMMT, IMPDH2, IPO4, IPO5, IPO7, IPO8, IPO9, IQGAP1, IRS2, IST1, ITGB1, ITPA, JUP, KANK2, KARS1, KEAP1, KHDRBS1, KHSRP, KIAA0930, KIF11, KIF14, KIF5B, KLHL13, KMT2C, KNTC1, KPNA2, KPNA3, KPNB1, KRT18, KTN1, L1CAM, LAMA1, LAMP1, LANCL1, LARS1, LBR, LDHA, LDHB, LDLR, LETM1, LGALS1, LGALS3BP, LIMA1, LMAN1, LMAN2, LMNA, LMNB1, LMNB2, LMO7, LONP1, LRPPRC, LRRC40, LRRC59, LSM14A, LUC7L2, M6PR, MACROH2A1, MAGED2, MAP2K2, MAP2K6, MAP4, MAP7, MAPK1, MAPK15, MAPK3, MARCKS, MARCKSL1, MAT2A, MATR3, MBOAT7, MCAM, MCM4, MCM7, MDH2, METAP2, MIF, MKI67, MLH1, MLLT1, MLLT3, MLST8, MOCOS, MOCS3, MOV10, MPZL1, MRPL12, MRTO4, MSH2, MSN, MSTO1, MT-CO2, MTCH2, MTCL1, MTHFD1, MTHFD2, MYBBP1A, MYCBP, MYH9, MYL6, MYOF, MYPN, NACA, NACC1, NAF1, NAMPT, NAP1L4, NAPA, NAT10, NAV1, NCAPD2, NCAPH, NCBP1, NDUFB10, NDUFB11, NEK9, NHP2, NIBAN2, NIFK, NME1, NNMT, NOLC1, NONO, NOP2, NOP56, NOP58, NPM1, NR3C1, NSA2, NSDHL, NSF, NSUN2, NTPCR, NUBP2, NUCLEOLIN, NUDC, NUDT21, NUP107, NUP133, NUP155, NUP160, NUP205, NUP50, NUP93, NUP98, NXN, OBI1, OSBP, OXA1L, OXCT1, OXSR1, P4HB, PABPC4, PABPN1, PAICS, PAM16, PARP1, PC, PCBP1, PCMT1, PCMTD1, PCMTD2, PCNA, PCYOX1, PCYT1A, PDCD4, PDCD6, PDCD6IP, PDHA1, PDHB, PDIA3, PDIA4, PDIA6, PDS5A, PDXDC1, PEF1, PES1, PFKL, PFKP, PGAM5, PGK1, PGRMC1, PGRMC2, PHB1, PHB2, PHGDH, PITPNB, PKM, PLAA, PLEC, PLIN3, PLK1, PLS3, PNN, PODXL, POLD3, POLDIP2, POLR1C, POLR2B, POLR2C, POR, PPA2, PPFIBP1, PPIA, PPIB, PPP2CA, PPP2R1A, PPP2R2A, PPP6C, PPP6R1, PPP6R3, PPT1, PRDX1, PRDX2, PRDX3, PRDX4, PRDX5, PRDX6, PRKAA1, PRKAG1, PRKCSH, PRKDC, PRMT1, PRPF19, PRPF8, PRRC2C, PRSS56, PSIP1, PSMA1, PSMA2, PSMA3, PSMA4, PSMA5, PSMA6, PSMA7, PSMB1, PSMB2, PSMB4, PSMB5, PSMB6, PSMC2, PSMC5, PSMD11, PSMD2, PSMD3, PSME1, PSME3, PTBP1, PTGES3, PTGR1, PUF60, PUM1, PUM3, PYCR1, PYCR3, RAB10, RAB14, RAB18, RAB1A, RAB1B, RAB2A, RAB34, RAB35, RAB3GAP1, RAB3GAP2, RAB4A, RAB5C, RAB6A, RAB7A, RAB9A, RACK1, RAF1, RALA, RALY, RAN, RANBP1, RANBP2, RANGAP1, RARS1, RAVER1, RBBP4, RBBP7, RBM14, RBM17, RBM25, RBM39, RBM8A, RBMX, RBX1, RCC1, RCC2, RCN1, RCN2, RDH11, RDX, REEP5, RFC2, RFC4, RHOB, RIOK1, RIPK1, RNF126, RNH1, RNPS1, RPA1, RPA2, RPA3, RPAP3, RPL10, RPL10A, RPL11, RPL12, RPL13, RPL13A, RPL14, RPL15, RPL17, RPL18, RPL18A, RPL19, RPL21, RPL22, RPL22L1, RPL23, RPL23A, RPL24, RPL26, RPL27, RPL27A, RPL28, RPL29, RPL3, RPL30, RPL31, RPL32, RPL34, RPL35, RPL35A, RPL36, RPL36AL, RPL37A, RPL38, RPL4, RPL5, RPL6, RPL7, RPL7A, RPL8, RPL9, RPLP2, RPN1, RPS11, RPS12, RPS13, RPS14, RPS15A, RPS16, RPS18, RPS19, RPS2, RPS20, RPS21, RPS23, RPS24, RPS25, RPS27, RPS27L, RPS28, RPS3, RPS3A, RPS5, RPS6, RPS6KA3, RPS7, RPS8, RPS9, RPSA, RRBP1, RRM1, RRP1, RRP12, RSL1D1, RTCB, RTN4, RUFY1, RUVBL1, RUVBL2, S100A10, S100A11, S100A4, S100A6, SACK1H, SAFB, SAP18, SAR1A, SCAMP3, SCARB1, SDHA, SEC13, SEC16A, SEC22B, SEC23A, SEC23B, SEC24C, SEC31A, SEC61A1, SEC61B, SEC63, SERBP1, SERINC1, SERINC3, SERPINH1, SF3A1, SF3A3, SF3B1, SF3B2, SF3B3, SF3B6, SFN, SFPQ, SFXN1, SH3GL1, SHMT2, SIAH1, SKP1, SLC12A4, SLC16A1, SLC16A3, SLC1A4, SLC1A5, SLC25A1, SLC25A10, SLC25A11, SLC25A13, SLC25A24, SLC25A3, SLC25A5, SLC25A6, SLC30A7, SLC35B2, SLC38A1, SLC38A2, SLC3A2, SLC43A3, SLC7A5, SLIRP, SMARCA5, SMC1A, SMC2, SMC3, SMC4, SMN1, SMOC1, SND1, SNRNP200, SNRNP70, SNRPA, SNRPA1, SNRPB2, SNRPD2, SNRPD3, SNRPF, SNU13, SNX1, SNX2, SNX5, SNX6, SON, SPART, SPR, SPTAN1, SPTBN1, SQSTM1, SREK1IP1, SRP14, SRP54, SRP9, SRPK1, SRRM2, SRRT, SRSF1, SRSF3, SRSF6, SRSF7, SRSF9, SSBP1, SSR1, SSR3, SSR4, SSRP1, STAT3, STK26, STK3, STOML2, STRAP, STX10, SUB1, SUCLG1, SUGT1, SUPT16H, SYNCRIP, SYNGR2, SYPL1, TAF15, TARDBP, TARS1, TBC1D15, TBL3, TCOF1, TCP1, TECR, TELO2, TEPSIN, TFCP2, TFRC, TGOLN2, THEM6, THOC1, THOC2, THOC3, THOC5, THOC6, THRAP3, THUMPD3, TIMM50, TLE3, TLN1, TMED10, TMED2, TMED4, TMED9, TMEM109, TMPO, TMX1, TNPO1, TNPO3, TNRC6B, TNS3, TOMM22, TOMM70, TOP1, TOP2A, TPM3, TPP1, TPP2, TPR, TRA2B, TRAP1, TRIM29, TRIM32, TRIP13, TRMT10C, TSG101, TTI1, TTK, TUBA1B, TUBA1C, TUBA4A, TUBB, TUBB2A, TUBB3, TUBB4B, TUBB6, TUBB8, TUFM, TXN, TXNDC5, TXNRD1, TYMS, U2AF1, U2AF2, U2SURP, UBA1, UBA5, UBE2M, UBR2, UBR4, UBR5, UBTF, UMAD1, UMPS, UNC45A, UPF1, UQCRC1, UQCRC2, USP24, USP5, USP7, USP9X, UTS2, VAMP7, VAMP8, VAPA, VAPB, VARS1, VAT1, VCL, VCP, VDAC1, VDAC2, VDAC3, VIM, VPS28, VPS37C, VPS4A, WDCP, WDR43, WDR75, WDR77, WLS, XPO1, XPO5, XRCC5, XRCC6, YARS1, YBX1, YBX3, YIF1B, YKT6, YTHDF2, YWHAB, YWHAE, YWHAG, YWHAQ, YWHAZ, ZC3H18, ZC3HAV1, ZCCHC10, ZMPSTE24, ZRANB2, ZSWIM8, ZW10, ZWILCH, ZYX
Column: 41467_2022_28609_MOESM4_ESM.xlsx-Fig_1e-Fig_1e

Paper: PMC8881493
